Paper: PMC7507201
Source: Rummagene, which extracts columns of genes from supplementary tables. Genes are given as human symbols even where the study used another organism, and not in the table's order.

Column: MNFR-64-2000049-s006.xlsx-Supplementary_Table_4-Supplementary_table_4_Genes_commonly_targeted_by_at_least_two_miRNAs_modified_by_L-EVOO
Caption: Supporting Information  Click here for additional data file
Genes (44): KATNB1, PLXNA4, IQGAP3, HMGB1, CRY2, SERBP1, EN2, DIAPH1, AHCYL2, PRKCB, SEMA3F, SLCO2A1, IPO9, HIF1AN, SNX30, USP24, ATXN2L, RAB11FIP4, ZCCHC24, SMC1A, UNC5A, RAB22A, TXLNA, YWHAQ, MED13L, AEBP2, IGF1R, ZNF609, ANKRD52, UROC1, SCD, SLC38A2, ARHGAP19, ZNF280B, OTUD5, CHST3, SEC14L5, AFF2, RUNX1T1, STARD7, DTX4, CRK, PAPPA, STK40

Column: MNFR-64-2000049-s006.xlsx-Supplementary_Table_5-Supplementary_table_5_Genes_commonly_targeted_by_all_the_3_miRNAs_modulated_by_M-EVOO
Caption: Supporting Information  Click here for additional data file
Genes (25): XIAP, KATNAL1, NHLRC3, MDM4, NIPA1, TMEM167A, SLC1A4, CRK, SCD, NPHP3, POLQ, DCBLD2, RACGAP1, PRKAA2, MAP3K1, MKI67, UBE2V2, ZNF652, EEA1, PLAGL2, GABPB1, SLC30A7, NCOA3, DNAL1, SGCD

Column: MNFR-64-2000049-s006.xlsx-Supplementary_Table_6-Supplementary_table_6_Genes_targeted_by_miRNAs_common_to_all_the_three_functional_oils
Caption: Supporting Information  Click here for additional data file
Genes (44): MYC, OPA3, FZD3, CRK, MSMO1, KIAA0319L, KPNA4, DCAF8, STAT3, CCND1, ZNF652, RACGAP1, PPP1R15B, MDM4, EIF4G2, HMGA2, CHD9, MAP3K1, NAP1L1, MAP3K2, YOD1, ANKRD52, NCOA3, EPHA4, MGAT4A, CBX5, SLC30A7, UBE2V2, TNFRSF10B, RBM12B, IGF2BP1, NIPA1, AGMAT, HMGB1, RAB22A, PRKAA2, TXLNA, XIAP, USP24, RPRD2, SCD, GRPEL2, CRY2, KLF9
